Paper: PMC9284458
Source: Rummagene, which extracts columns of genes from supplementary tables. Genes are given as human symbols even where the study used another organism, and not in the table's order.

Column: mmc2.xlsx-Table_S2-Gene
Caption: ≥ 0.48, which are likely to result in mis-splicing, and we recommend RNA studies (**Table S2**)  Table S2. ClinVar and LOVD AG-creating variants in the high-risk zone and/or with SpliceAI acceptor delta score ≥0.48, classified as VUS or conflicted
Genes (306): ABCA4, ABCC8, ABCC9, ABCD1, ABHD12, ACAD9, ACADS, ACADVL, ACAT1, ACTA1, ACTC1, ACVRL1, ADAMTS17, ADGRV1, AFG2A, ALS2, ANGPTL3, ANO5, APC, APOB, ARHGAP31, ASPM, ATL3, ATM, ATP6V1A, ATRX, BBS5, BCHE, BICD2, BLM, BMPR1A, BMPR2, BRAT1, BRIP1, BRWD3, BUB1B, C5, C8A, CACNA1A, CACNA1H, CACNA2D4, CBL, CC2D2A, CCDC40, CCDC88C, CCNA2, CDH1, CDH3, CDHR1, CEP104, CFH, CFTR, CHD2, CHD7, CHM, CHMP2B, CHRNA2, CHRNA4, CHRNG, CLCN1, COG6, COG7, COL11A1, COL12A1, COL17A1, COL1A1, COL2A1, COL3A1, COL4A1, COL4A3, COL4A4, COL4A5, COL5A2, COL6A1, COL6A2, COL6A3, CPAP, CPS1, CRYBA1, CRYBB3, CSF1R, CSPP1, CTNNA3, CTPS1, CTSD, CUBN, CYB5R3, CYBB, CYP24A1, DDX3X, DNAAF5, DNAH5, DOCK6, DSG2, DSP, DST, DYNC1H1, DYNC2I1, DYNC2I2, ELANE, ELP1, ENG, ENPP1, ERCC2, ERCC5, ESCO2, ETFDH, EVI2A, EYS, F8, FAH, FANCA, FANCE, FBN1, FH, FIBP, FIG4, FLNC, FRAS1, FRMD7, GALNS, GIPC3, GJA1, GLB1, GLDC, GLE1, GM2A, GNE, GUCA1B, GYS2, HBB, HEXA, HNRNPDL, HSPG2, IDUA, IFIH1, IGHMBP2, IL12B, INPP5E, IRF6, ITGA7, ITK, JAG1, JAK3, KCNE1, KDM3B, KIF7, KMT2D, KNL1, L1CAM, LAMA2, LAMC3, LDB3, LDLR, LEMD3, LMF1, LOX, LOXHD1, LRP5, LRPPRC, MAPK8IP3, MCCC1, MED13, MLH1, MRE11, MSH2, MSH3, MSH6, MTOR, MTR, MYBPC3, MYH11, MYH2, MYH6, MYH7, MYH9, MYL2, MYO15A, MYO3A, MYO7A, NBN, NDUFS2, NEB, NF1, NFKB1, NFKBIA, NLRP12, NOTCH2, NOTCH3, NPHP1, NSUN2, NTHL1, NTNG2, OCLN, OCRL, ODAD3, OPA1, PAH, PAX7, PCNT, PCSK9, PDE6A, PDGFB, PEX6, PGAP1, PHEX, PIGN, PIK3R1, PIK3R2, PKD1, PKD1L1, PKD2, PKHD1, PLA2G6, PMS2, PNKD, PNKP, POLD1, POLE, POLG, POLR3A, POLR3B, PRKAG2, PRKN, PROS1, PRPH2, PRSS12, PTCH1, RARS2, RASA1, RBM20, RHO, RINT1, RNASEH2B, ROBO3, ROGDI, RP2, RPE65, RPS6KA3, RYR2, SBF2, SCARB2, SCNN1A, SDHB, SEC24D, SERPING1, SGCB, SLC12A5, SLC24A1, SLC25A20, SLC26A4, SLC2A1, SLC2A2, SLC34A1, SLC34A3, SLC6A5, SMARCAL1, SMC1A, SMIM19, SNTA1, SOD1, SOS2, SPG11, SPRED1, SPTA1, SPTB, SPTBN2, SPTLC1, STAG2, STAR, STAT3, STK11, STK4, SYNE1, SYNE2, SZT2, TAP1, TBCE, TBK1, TBL1XR1, TMC1, TMC6, TMC8, TMEM43, TMEM67, TNFRSF11A, TNNI3, TNNT3, TPP1, TRAPPC11, TRDN, TRIP12, TRNT1, TSC1, TSC2, TTC19, TTN, TUBGCP6, UNC13D, UNG, USH2A, VWF, WASHC5, WDR19, WDR62, WRN
